Paper: PMC10683283
Source: Rummagene, which extracts columns of genes from supplementary tables. Genes are given as human symbols even where the study used another organism, and not in the table's order.

Column: 12974_2023_Article_2964.nxml--Secretory_factor
Caption: factors are indispensable in the effectuation of the cross-talks between abovementioned cell types (Table **1**)  Secretory factors reported in the study of emotional disorders and neuroinflammationBDNFIFN-γIL-1βIL-2IL-4IL-6IL-10IL-13IL-17IL-18IL-21IL-33IL-16NIL-16TNF-αCCL2CXCL1CXCL10CXCL12GlucocorticoidsSerotonin
Genes (12): IL17A, IL4, CXCL10, CCL2, IL18, IL6, BDNF, IL13, IL10, CXCL12, IL2, CXCL1
